Paper: PMC8116022
Gene lists read by software from the paper's tables and supplementary files (Rummagene). Names were converted to human gene symbols, whatever the organism studied; row order is not kept.

Column: cm9-134-1031.nxml--Genes
Caption: It is noteworthy that altered DNA methylation also contributes to T**1**  Alterations of DNA methylation in T1DUNC13BINSIL-2RAAmylin DNAFOXP3TNFTRAF6CD6HLA-DQB1NFKBIAGAD2
Genes (9): NFKBIA, GAD2, TNF, HLA-DQB1, UNC13B, TRAF6, FOXP3, CD6, INS
